Paper: PMC11014999
Gene lists read by software from the paper's tables and supplementary files (Rummagene). Names were converted to human gene symbols, whatever the organism studied; row order is not kept.

Column: 41408_2024_1051_MOESM1_ESM.pdf-5-Unnamed_0
Genes (15): CD276, CCL21, CD27, CCL19, CCL2, CCL22, CCL5, CCL3, CD1D, CCL8, BTLA, B2M, CCL17, CCL18, CCL4

Column: 41408_2024_1051_MOESM1_ESM.pdf-5-Probe_gene_name
Genes (21): CCL5, CCL21, CCL22, CCL2, CD1D, FCGR3B, CCL18, CCL8, CCL17, CCL19, CCL4, FUT4, CD276, CD27, CCL3, B2M, ITGAM, CD274, BTLA, ISG20, ITGAX

Column: 41408_2024_1051_MOESM1_ESM.pdf-6-CD28
Genes (29): HLA-DPB1, CD33, CTLA4, IDO1, CXCL11, CD3G, CD8A, CD80, CD40LG, FASLG, FOXP3, CXCL13, HLA-A, CD40, HLA-B, CD8B, CD70, HLA-E, ICOS, HLA-DRB1, CD58, CD47, GZMB, FAS, HLA-C, CD86, LAMP3, CD4, HLA-DQA1

Column: 41408_2024_1051_MOESM1_ESM.pdf-6-ENSG00000178562
Genes (33): CD86, CD40LG, HLA-DRB1, CD58, NCAM1, IDO1, HLA-E, FASLG, CD47, HLA-C, CD33, GZMB, CD70, HLA-DPB1, CD8A, HLA-B, CSF3, HAVCR2, CD3G, FOXP3, CXCL11, CD40, CSF2, ICOS, CD4, HLA-A, HLA-DQA1, CD80, CD8B, CXCL13, LAMP3, FAS, CTLA4

Column: 41408_2024_1051_MOESM1_ESM.pdf-7-IFNA1
Genes (27): MICB, HGF, IL5, TNF, PDCD1LG2, IL10, IL7R, CXCL10, TNFRSF9, IL3, IL13, TNFSF9, PDCD1, PGF, TNFRSF14, IL22, IL17A, IL6, IFNG, KIR2DL1, VTCN1, IL2RA, IL2, IL16, CXCL12, LAG3, MICA

Column: 41408_2024_1051_MOESM1_ESM.pdf-7-ENSG00000197919
Genes (32): CXCL12, CSF1, IL2RA, IL16, CXCL10, LAG3, TNFRSF4, PGF, IL3, PDCD1LG2, PDCD1, TNFSF9, KIR2DL1, IL13, TNFRSF14, MICB, IL2, IL7R, IL10, IFNG, MICA, TNFRSF9, VTCN1, IL5, IL22, TNFSF4, IL17A, HGF, TNF, TNFSF10, IL6, IL12A
